Paper: PMC8915177
Gene lists read by software from the paper's tables and supplementary files (Rummagene). Names were converted to human gene symbols, whatever the organism studied; row order is not kept.

Column: ijms-23-01666.nxml--A
Caption: localization of the chromosome, a reference gene, and a level of significance (presented in **Table 3**)  Description of the 10 (or 3) most DML in samples from (a) Ostrava–Prague, (b) Ostrava–CB and (c) Prague–CBOpen SeaCCSRP11-170M17.1RPTORC10orf47CCDC77GSTT1NME7IslandSAFB2BCL2A1AP000797.3CAPG--FOXD3-AS1CALCBCALML3-AS1TSHZ3BAI1
Genes (7): COL23A1, CDK2AP1, PTPRN2, KCNQ1, RPTOR, XRCC5, NR4A2
